Paper: PMC11100031
Source: Rummagene, which extracts columns of genes from supplementary tables. Genes are given as human symbols even where the study used another organism, and not in the table's order.

Column: 13104_2024_Article_6775.nxml-Table_1-Gene_Name
Genes (7): ACOD1, CCL8, CXCL11, DEFB103A, DEFB4A, IFI6, PI15
